Paper: PMC2982257
Source: Rummagene, which extracts columns of genes from supplementary tables. Genes are given as human symbols even where the study used another organism, and not in the table's order.

Column: mmc1.xls-Sheet1-Cloned_Ensembl
Caption: of total chromosomal protein identified 4029 proteins in 28 functional categories (Figure 1D and **Table S1**)  Table S1. List of All Proteins Identified in This StudyDetails of the proteins identified across the five proteomic experiments. Column “TF” refers to whether the protein is considered true (chromosomal) or false (nonchromosomal) in the training set. Columns “Localization,” “Function,” “Name” and “Complex” are various annotations we have made to the proteins. “Domain Accessions” are the accession numbers from Ensembl of domains annotated in each protein. “cI” through “cV” are the values for classifiers I..V and “k-NN cI” through “k-NN cV” are the nearest neighbor results for each classifier. “Q” is the number of missing values among the classifiers. “True Domain Score and “False Domain Score” are as described in Supplementary Experimental Procedures. In brief they represent the trueness (tendency to occur on chromosomal proteins) or falseness (tendency to occur on nonchromosomal proteins) of domains annotated in each protein. Columns “Cloned IPI,” “Cloned Ensembl,” “Cloned MW,” “Cloned Localization” and “Cloned Name” give information about the novel/unknown proteins we cloned in this study. The remaining columns give the results of random forest analysis, with columns names ending “TF” giving the predicted class of each protein and columns ending “probability T” giving the proportion of trees that voted a protein as true (chromosomal). “RF(cI..V)” refers to classifiers I through V being combined using random forest analysis. “10CV” denotes that the values are the result of 10-fold cross-validation
Genes (50): TMA16, TBC1D15, KANSL1, HPF1, TMEM263, FBXO28, PHF2, TMEM214, ZNF276, ANKRD28, CNOT11, MEAF6, ARGLU1, NOA1, DDX18, C5orf24, ANAPC16, CCDC86, EMC8, PWWP2A, LRRC59, CHD5, UTP4, SPOUT1, CHTOP, LLPH, PHF6, LRWD1, MSL2, KHDRBS1, SKA3, STEEP1, VAC14, BRD2, CFDP1, KLHDC4, CHD4, CGAS, CCDC137, LIMK1, GPATCH11, L3MBTL3, RASSF2, NTMT1, DDX27, FSAF1, PUM3, CEP20, MCMBP, UBN2

Column: mmc1.xls-Sheet1-Cloned_Name
Genes (12): CFDP1, ANAPC16, SPOUT1, ZNF276, FBXO28, KANSL1, GPATCH11, RASSF2, MEAF6, PHF6, PHF2, LRWD1
